Paper: PMC5626539
Gene lists read by software from the paper's tables and supplementary files (Rummagene). Names were converted to human gene symbols, whatever the organism studied; row order is not kept.

Column: JCB_201612169_TableS1.xlsx-McLennan_DAN_DEGs-Unnamed_1
Caption: Table S1 (Excel)
Genes (1157): A4GNT, AAAS, AAK1, ABCA3, ABCB11, ABCB6, ABCC3, ABCC8, ABCF3, ABHD12B, ABHD14A, ABHD3, ABI3, ABLIM2, ABLIM3, ACER3, ACKR3, ACOT9, ACP3, ACSS1, ADAM11, ADAM22, ADAMTS15, ADAMTSL1, ADAMTSL3, ADCK2, ADCY8, ADISSP, ADRB3, ADSS1, AFAP1L1, AGAP3, AGBL5, AGMAT, AGPAT2, AGRN, AGT, AGTPBP1, AIRE, ALDH18A1, ALDH1A3, ALDH4A1, AMBP, AMMECR1, AMMECR1L, AMT, ANAPC2, ANGPT1, ANGPTL4, ANKDD1B, ANKLE1, ANKRD52, ANKS1B, ANPEP, AOX1, AP2S1, APBB1IP, APCDD1, APLNR, AQP3, AQP5, ARAP3, ARF6, ARHGAP25, ARHGAP27, ARHGAP31, ARHGAP35, ARHGAP44, ARHGAP45, ARHGAP8, ARHGEF10, ARHGEF11, ARHGEF16, ARNT, ASAH1, ASB14, ASB2, ASNS, ASS1, ATF3, ATG9A, ATN1, ATP2C2, ATP4B, ATP6V1G3, ATP7B, ATP8A1, ATP8A2, ATP9A, ATXN1L, AUP1, AVP, B3GALT1, B4GALNT4, B4GALT2, BCAR1, BCAR3, BDNF, BEGAIN, BEST3, BICRA, BLCAP, BMP6, BMPR1A, BMPR1B, BPIFB3, BRINP2, BRPF1, BSPRY, BTBD2, BTD, BTN1A1, C17orf58, C19orf25, C1QL1, C1QTNF6, C1QTNF7, C1S, C1orf116, C1orf216, C3orf52, C5orf34, C6orf58, CA10, CABCOCO1, CACNA1D, CACNA2D2, CACNA2D3, CADM3, CADPS2, CAMKK1, CAPN1, CAPN7, CAPN8, CARD11, CARF, CARMIL2, CASP2, CASP3, CASS4, CATSPERE, CAV3, CAVIN3, CCDC125, CCL4, CCM2L, CCN4, CCND3, CCNI, CCPG1, CCSER1, CD200R1L, CD300A, CD34, CD93, CDC42EP1, CDC42EP3, CDC6, CDH10, CDH13, CDH18, CDH2, CDH22, CDH3, CDH5, CDK2, CDKL2, CDON, CDS1, CDT1, CELF2, CELSR2, CELSR3, CEP95, CERS6, CFAP184, CFAP251, CFAP47, CFAP52, CFAP99, CFD, CFLAR, CHAC1, CHDH, CHL1, CHN2, CHRM4, CHRNB2, CHST8, CHST9, CHTOP, CIAO1, CILP2, CIMAP3, CIMIP5, CKB, CLCN7, CLDN1, CLDN16, CLDN20, CLDN3, CLDN5, CLIC2, CLIP4, CLMN, CLVS1, CLVS2, CMYA5, CNIH3, CNKSR1, CNKSR2, CNNM2, CNOT12, CNTF, CNTN6, CNTNAP5, COBL, COBLL1, COL14A1, COL20A1, COL21A1, COL2A1, COL6A2, COL9A1, COLGALT2, COMP, CORO2B, CORO7, CPED1, CPM, CPN1, CRABP2, CRACDL, CRAT, CRELD1, CRHR2, CROCC, CRYBA4, CS, CSMD1, CSMD3, CSNK1G2, CSRNP1, CSRNP2, CSRP3, CST7, CTLA4, CTNNA3, CUZD1, CWH43, CX3CL1, CYBB, CYBC1, CYFIP2, CYLD, CYP1A1, CYP24A1, CYP27A1, CYP3A4, CYP4F22, CYTH3, CYTH4, CYYR1, DAPK2, DBN1, DBNDD1, DBX1, DBX2, DCLK1, DCLRE1B, DCN, DCTN2, DDC, DDO, DDX4, DEF8, DIPK1C, DIPK2A, DIPK2B, DISP3, DLL4, DMRT2, DNAI2, DNAJB2, DNASE1L2, DNASE2, DOK5, DPEP1, DPYD, DPYSL5, DRAXIN, DSP, DTX1, DUSP15, DVL3, E2F1, ECEL1, ECRG4, ECT2, EDA2R, EDN2, EDNRB, EEF2, EFCAB6, EFNB2, EGF, EGFL6, EGFLAM, EGLN1, ELMO3, ELOVL4, EMID1, ENG, ENOX1, EPB41L5, EPCAM, EPHA5, EPHA7, EPHB1, EPHB3, EPHB6, EPS8, EREG, ERG, ERMN, ERN1, ESAM, ESRP1, ESRP2, ESYT3, ETS1, ETV6, EVL, EXOC3L1, EXOSC5, EXTL2, EYA4, F2RL1, F2RL3, F3, FA2H, FAAH2, FAM110D, FAM120B, FAM167A, FAM167B, FAM177A1, FAM181A, FAM43A, FAM81A, FAS, FASTK, FAT2, FBLN5, FBXL2, FBXO45, FCRL2, FEM1B, FFAR4, FGD4, FGF10, FGF12, FGF14, FGF16, FGF3, FGFR4, FGG, FGL1, FHIP1A, FHOD1, FIBCD1, FIBIN, FKBP10, FKBP8, FLT1, FLT4, FLVCR2, FMR1NB, FNDC5, FOXD1, FOXG1, FOXI3, FOXRED1, FRK, FRZB, FSD1, FSIP1, FST, FSTL5, FUS, FUT9, FYB2, G2E3, G6PC3, GABRA4, GABRE, GAL3ST1, GALNT16, GALT, GASK1A, GATA5, GBA1, GBA2, GBE1, GCLC, GDAP1, GDF5, GDPD5, GET3, GFI1B, GFRA2, GGT7, GHDC, GID8, GIT1, GJA4, GJB1, GJB6, GLCE, GLDN, GLMP, GLT1D1, GM2A, GMNC, GPAM, GPR119, GPR156, GPR20, GPR61, GPR87, GPRC5C, GPRIN3, GRB10, GRB2, GRIA2, GRK2, GRM3, GRM4, GRM5, GRPR, GSC, GSE1, GSTA3, GTF3C2, H1-0, H3-5, H6PD, HAND1, HAO2, HAP1, HAPLN2, HAPLN4, HBE1, HCN1, HDC, HDDC3, HDX, HEPACAM, HES5, HES6, HHEX, HHIP, HIC1, HINT2, HIP1, HLA-C, HLA-DRB1, HORMAD2, HOXB3, HPGD, HPGDS, HPS6, HRH1, HROB, HS3ST6, HS6ST2, HSPA1A, HSPBP1, HTR4, HTRA2, HYAL2, HYAL3, HYDIN, IDH3G, IGSF1, IGSF3, IGSF9, IKBKE, IL12B, IL17RC, IL18, IL1RAPL2, IL20RA, IL22RA1, IL2RA, IL2RB, IL33R, IL34, ING3, INPPL1, INSIG1, INSYN1, INTS3, IP6K1, IQSEC3, IRF6, IRX1, IRX4, ISX, ITGA11, ITGA4, ITGB3, ITGBL1, ITPR3, ITPRID2, IYD, JAG1, JCAD, JOSD1, JTB, JUP, KANSL2, KAT5, KBTBD3, KCNA2, KCNC4, KCNE3, KCNJ13, KCNJ16, KCNJ2, KCNMA1, KCNT1, KCNU1, KCTD17, KDM2B, KDR, KIAA0408, KIAA1755, KIF26A, KLB, KLF2, KLF9, KLHDC8B, KLHL1, KLHL32, KLHL38, KLHL4, KLHL6, KXD1, L3MBTL3, LAMA2, LAMB2, LAMP5, LAMTOR2, LAPTM4B, LDHD, LGI1, LHFPL4, LHFPL6, LHX8, LIMK1, LIN7B, LINGO2, LIPC, LLGL1, LMF2, LMLN, LMO2, LMO4, LMX1A, LMX1B, LOX, LOXL1, LOXL4, LPXN, LRCH2, LRFN5, LRIT2, LRP1B, LRP2BP, LRRC71, LRRC72, LRRC75B, LRRC9, LRRIQ1, LRRN1, LRRN4, LTBP2, LYPD6B, LZTS2, MADCAM1, MAEL, MAGI2, MAL2, MAML3, MAN1C1, MAN2A2, MANSC4, MAOB, MAP1B, MAP3K7CL, MAP7D2, MAPK10, MAPK11, MAPKAPK2, MARCKSL1, MARK3, MAT1A, MATN4, MBOAT1, MC1R, MCL1, MCTP1, MDFI, ME1, MED22, MEF2D, METTL27, METTL4, MFAP2, MFAP3L, MFNG, MFSD8, MGAT5B, MGLL, MICAL1, MID2, MIGA1, MINDY1, MKX, MLANA, MLLT1, MMP15, MMP17, MMP28, MMRN1, MMRN2, MMS22L, MOB3B, MOK, MON1A, MOSPD2, MPL, MPZL3, MRTFA, MSANTD1, MSI1, MSLN, MSTN, MSX1, MSX2, MT-ND1, MT-ND5, MT-ND6, MT4, MTM1, MTSS2, MUC13, MUC4, MVD, MVP, MYADML2, MYCL, MYL1, MYL3, MYMK, MYO1A, MYO1C, MYO6, MYOC, MYOM1, N4BP3, NAGA, NAMPT, NANOS1, NAPEPLD, NAV1, NCF4, NCOA3, NDNF, NDP, NDST1, NDST4, NEFL, NEFM, NFKBIE, NHERF1, NHERF4, NHLRC1, NHSL1, NHSL3, NIBAN2, NID2, NINJ2, NIPAL2, NMNAT2, NOL4, NOL4L, NOS3, NOX5, NPAS2, NPBWR2, NPDC1, NR2F1, NR5A1, NRCAM, NSMF, NT5C1A, NTF3, NTRK1, NUCKS1, NUDT12, NWD2, NXPH2, OBSL1, OCLN, OGDHL, OLFML2A, OLFML3, OPRK1, OR11A1, OR6B1, OSBPL3, OSTN, OTC, OTOG, OTUD5, OXTR, P3H4, PALS1, PARPBP, PARVG, PATJ, PAX6, PCBP2, PCDH1, PCDH9, PCK2, PCLO, PCSK2, PDE1B, PDGFRL, PERP, PFKFB2, PGAP3, PHEX, PHKA2, PI15, PID1, PIEZO1, PIF1, PIK3C2G, PIK3CG, PIMREG, PINLYP, PIPOX, PKP2, PLAGL1, PLB1, PLEK2, PLEKHS1, PLLP, PLVAP, PLXND1, PMEL, PMEPA1, PMVK, PNPLA6, POLR3K, POPDC3, POU2F3, PPARA, PPM1H, PPP1R14C, PPP1R1B, PPP1R1C, PPP2R2D, PRADC1, PRDM16, PREB, PREPL, PRKAA2, PRKX, PRMT2IP, PRNP, PROCR, PRPF19, PRPS2, PRRG4, PRSS35, PRUNE2, PSAT1, PSMD11, PSPH, PSTPIP1, PTBP2, PTCHD1, PTGDS, PTGFR, PTGS1, PTH, PTK7, PTPN3, PTPN9, PTPRC, PTPRR, PTPRT, PTPRZ1, PURG, PYGL, PYGO2, QDPR, QPCTL, QSOX1, RAB11FIP3, RAB11FIP5, RAB28, RAC2, RAD23A, RAD9B, RALGPS1, RAMP2, RANBP3L, RAP2B, RAPGEF3, RASA2, RASGEF1A, RASGEF1C, RASGRF2, RASGRP3, RASSF6, RASSF9, RBBP8NL, RBM15, RBM46, RCC1, RCSD1, RDH8, RERG, RFX3, RGS14, RGS2, RGS3, RGS6, RGS7, RGS7BP, RHOV, RIPOR2, RNF122, RNF166, RNF180, RNF208, RNF213, RNF38, RNPEP, ROBO4, RPS26, RPS6KB2, RRH, RTN4RL1, RTN4RL2, RUBCNL, RUSC1, RXRG, S100A13, S100B, SACK1A, SACK1F, SAMD4A, SAMSN1, SC5D, SCAP, SCARF1, SCARF2, SCEL, SCG2, SCN3A, SCN5A, SCUBE1, SCUBE2, SCUBE3, SDHC, SDSL, SEMA3F, SEMA4B, SEMA4G, SEMA6C, SEMA7A, SERPINB12, SERPINF2, SERPING1, SF3B4, SFT2D1, SGCZ, SGK2, SGMS2, SH3YL1, SHANK2, SHARPIN, SHE, SHROOM4, SIDT2, SIGMAR1, SIM1, SLA, SLC10A4, SLC12A9, SLC14A2, SLC16A8, SLC19A2, SLC20A1, SLC23A1, SLC25A40, SLC26A11, SLC26A8, SLC28A3, SLC2A6, SLC34A1, SLC38A4, SLC39A11, SLC39A14, SLC39A8, SLC45A2, SLC45A3, SLC46A2, SLC5A1, SLC5A12, SLC5A6, SLC6A2, SLC6A5, SLC6A6, SLC7A11, SLCO1C1, SLCO2B1, SLCO3A1, SLITRK4, SLURP1, SMO, SMOC1, SMPD1, SMTN, SMYD1, SNAP91, SNED1, SNTB2, SNTN, SNX19, SNX21, SNX33, SOCS2, SOSTDC1, SOX10, SOX11, SOX18, SOX8, SP5, SPACA1, SPAG6, SPART, SPATA2L, SPATA7, SPEG, SPIRE1, SPMIP7, SPON2, SPOP, SPPL3, SPR, SPRYD3, SPTB, SPTBN5, SPTLC3, SPTSSB, SRD5A1, SREBF1, SREBF2, SRF, SSBP3, ST3GAL2, ST6GALNAC1, ST6GALNAC4, ST6GALNAC6, ST8SIA5, STAT3, STK31, STOML1, STON1, STT3A, STUB1, STYK1, SULT6B1, SUPT5H, SUSD5, SUV39H1, SYNDIG1, SYNGR2, SYNPR, SYPL1, SYPL2, SYT10, SYTL3, TAC1, TACR3, TAGLN2, TAGLN3, TAL1, TAPBP, TARS2, TBC1D2B, TBX18, TBX22, TBXA2R, TC2N, TCF7L1, TCN2, TDRD1, TEK, TEPSIN, TEX47, TFAP2A, TFAP2D, TFCP2, TGDS, TGM2, TH, THAP7, THBS2, THSD4, TIE1, TIGD3, TIGD5, TIMM50, TIMP2, TLE3, TLN1, TLNRD1, TLR2, TM6SF2, TMBIM1, TMC6, TMED4, TMEM121, TMEM132D, TMEM132E, TMEM161A, TMEM178B, TMEM198, TMEM200B, TMEM214, TMEM215, TMEM259, TMEM268, TMEM35B, TMEM37, TMEM45A, TMEM62, TMEM79, TMOD2, TMPRSS6, TMTC1, TMUB1, TNC, TNFAIP6, TNFRSF8, TNIP3, TOMM40L, TOX, TPBG, TPBGL, TPH2, TPO, TPP1, TPPP3, TPRN, TRAF1, TRAF3IP3, TREML2, TRIM47, TRIM62, TRIM66, TRPC3, TRPC7, TTC34, TTC6, TTC7B, TUBB3, TULP1, TUSC1, TUSC2, TWNK, TYR, TYSND1, TYW2, UAP1, UBA7, UBALD1, UBE2E1, UBE2M, UBTD1, UNC13A, UNC13B, UNC13D, UNC5C, UNC5D, UNC93B1, UPK1B, UPP1, UPP2, USF1, USF3, USP19, USP44, USP53, VASN, VEGFC, VEPH1, VGLL1, VGLL2, VPS50, VSTM2L, VWA1, VWA5B2, VWC2, VWDE, WDR13, WDR35, WDR74, WNT4, WNT5A, WNT6, WNT7B, WSCD2, XKR8, XPNPEP2, XYLT2, YIPF5, YJEFN3, YJU2, YPEL4, YTHDF2, ZBBX, ZCCHC2, ZDHHC15, ZDHHC22, ZDHHC5, ZFAT, ZFPM1, ZIC1, ZNF335, ZNF385B, ZNF488, ZNF513, ZNF518B, ZNF609, ZNF654, ZNF703, ZPBP2
